Paper: PMC10980697
Gene lists read by software from the paper's tables and supplementary files (Rummagene). Names were converted to human gene symbols, whatever the organism studied; row order is not kept.

Column: 41598_2024_57528_MOESM2_ESM.docx-2-Human_homologue
Genes (38): TM9SF4 PRKAB2 CTSG MYH2 CTNNA2 CYBB ICAM1 EZR SLC11A1 LAMP1 CDH1 DIAPH1 PRKAA1 MSR1 CD68 WASF1 MYH1 SELL KRAS CDH2 CD36 CDC42 ADGRE1 PRKAG3 CD163 RHOA CD2 PRKAG1 CTNNB1 CDH3 FAT1 LYST ACTB TP53 PRKAG2 LYZ RAB7A PRKAB1
